Paper: PMC9948329
Source: Rummagene, which extracts columns of genes from supplementary tables. Genes are given as human symbols even where the study used another organism, and not in the table's order.

Column: 40001_2023_1043_MOESM1_ESM.docx-1-Degree
Caption: module genes regarding uremia yielded 2795 uremia-related DEGs (Fig. 2F), and the intersection of **1**  Additional file 1: Table S1. Functional enrichment analysis of Uremia-related DEGs in USCP. Table S2. Complete list of DEGs from three algorithms via CytoHubba plug-in. Figure S1. Soft threshold selection and gene cluster tree via WGCNA of Uremia. Figure S2. Soft threshold selection and gene cluster tree via WGCNA of USCP
Genes (30): APBB1IP ATP6V1A ATP6V1B2 C5AR1 CCL21 CCL4 CD28 CTSC CXCL1 DDIT4 DENND2D FGR GIMAP4 GPR137B GPR183 GZMB IL10RA IL1B LAMP2 LCP1 LYZ NABP1 NKG7 RRAGD S100A8 SAMSN1 SGK1 SKAP2 SNX10 SOD2

Column: 40001_2023_1043_MOESM1_ESM.docx-1-Betweenness
Genes (30): APBB1IP ATP8B4 C5AR1 CCL21 CCL4 CD28 CTSC CXCL1 DDIT4 DENND2D DSTN F2R FGR GPR137B GPR183 GZMB IL10RA IL1B LAMP2 LCP1 LYZ NABP1 NKG7 PHOSPHO2 S100A8 SAMSN1 SGK1 SKAP2 SNX10 TSPAN2

Column: 40001_2023_1043_MOESM1_ESM.docx-1-Closeness
Genes (30): ACP5 APBB1IP ATP6V1A C5AR1 CCL21 CCL4 CD28 CEBPD CTSC CXCL1 DSTN F2R FGR GIMAP4 GPR183 GZMB IL10RA IL1B LAMP2 LCP1 LYZ NKG7 RRAGD S100A8 SAMSN1 SKAP2 SNX10 SNX8 SOD2 USO1

Column: 40001_2023_1043_MOESM1_ESM.docx-1-Intersection
Genes (20): APBB1IP C5AR1 CCL21 CCL4 CD28 CTSC CXCL1 FGR GPR183 GZMB IL10RA IL1B LAMP2 LCP1 LYZ NKG7 S100A8 SAMSN1 SKAP2 SNX10
